Source: Rummagene, which extracts columns of genes from supplementary tables. Genes are given as human symbols even where the study used another organism, and not in the table's order.

Genes (25): ASIC2, ASTN2, CDH13, CNTN4, CNTNAP2, CSGALNACT1, CSMD1, CTNNA3, DAB1, FHIT, FRMD4A, LRP1B, LSAMP, MACROD2, MAGI2, NPAS3, OPCML, PCSK5, PLCB1, PTPRD, PTPRT, RBFOX1, SORCS2, TMEM132D, WWOX
Column: tp201761a.nxml--Gene
Caption: of the other top-ranked genes also had documented roles in neurodevelopment or psychiatric disorders (**Table 1**)  Top 25 genes in high association with SZ+BP under collective inferenceCSMD1CDH13PTPRDRBFOX1WWOXCSGALNACT1FHITMAGI2LSAMPCNTN4DAB1NPAS3LRP1BTMEM132DMACROD2ASIC2PLCB1CTNNA3CNTNAP2FRMD4AASTN2PCSK5OPCMLSORCS2PTPRT

Genes (620): AADACL3, ABCA1, ABCB5, ABCC1, ABCC4, ABTB3, ACOT12, ACSBG1, ACSL5, ACSL6, ADA2, ADAM23, ADAMTS2, ADAMTSL1, ADARB2, ADGRL3, ADTRP, AEN, AGBL1, AGBL4, AK5, AKAP9, AKR1E2, ALDH8A1, ALK, ALKBH2, AMPD1, ANK3, ANKFN1, ANKS1B, ARHGAP15, ARHGAP18, ARHGAP22, ARHGEF10, ARMH4, ARSG, ASAP2, ASCC2, ASIC2, ASTN2, ASZ1, ATP10A, ATP10B, ATP2C2, ATP4A, ATP8A2, ATP8B4, ATXN1, ATXN7L1, AVPR1A, BACH2, BAG1, BANK1, BCAS1, BCL2L14, BRINP1, BRIP1, C10orf120, C10orf90, C7, CACNA1A, CACNA1C, CACNA1I, CACNA2D3, CALHM1, CALHM2, CALHM3, CALN1, CAMK1D, CAMTA1, CAPN3, CATSPERG, CBLN4, CCDC122, CCDC3, CCDC38, CCDC8, CCDC88C, CCR4, CCR6, CDC37L1, CDC40, CDC7, CDH11, CDH12, CDH13, CDH22, CDH23, CDH4, CDK14, CELF2, CELF4, CEP295, CGNL1, CHMP5, CHN2, CHODL, CHRND, CHRNG, CIB2, CIBAR2, CIT, CKLF, CLASRP, CLDN10, CLEC19A, CLPSL2, CLSTN2, CLTCL1, CMIP, CMYA5, CNTN4, CNTN5, CNTN6, CNTNAP2, CNTNAP5, COBLL1, COL10A1, COL13A1, COL1A2, COL27A1, COL4A2, COL5A3, CORO7, CPA6, CPLX3, CPT2, CRBN, CREB5, CRELD1, CSF2RB, CSGALNACT1, CSMD1, CSMD2, CTIF, CTNNA2, CTNNA3, CTNND2, CTSA, CTTNBP2, CUBN, CWF19L1, CYP19A1, CZIB, DAB1, DCBLD1, DCC, DCHS2, DCLK1, DDO, DEFB1, DIP2A, DIP2C, DLEU7, DLG2, DLGAP2, DMAC1, DMKN, DNAH11, DNAH5, DNHD1, DOCK1, DOCK2, DOCK4, DOCK8, DPP10, DPP6, DPYD, DPYSL2, DSCAM, DSP, EEFSEC, EFNA5, EGLN3, EIF2B5, EIF4E2, EIF4E3, ELL, ELMO1, ELOVL3, ELOVL6, EMILIN2, EML1, ENOX1, ENTPD6, EPHA7, EPHB1, ERBB4, ERBIN, ERCC4, ERLIN1, ESS2, EVC, EYA1, EYA4, FAM13A, FAM3D, FANCL, FARP1, FARS2, FBLN2, FBXO34, FBXO38, FGF12, FHIT, FHL2, FHOD3, FIP1L1, FKBP1A, FKBP8, FMN1, FMOD, FNDC1, FNDC3B, FNDC5, FOXN3, FRMD4A, FSTL4, FSTL5, FTO, GABBR2, GABRG3, GAD1, GALNT10, GALNT13, GALNT18, GALNT2, GALNTL6, GAS1, GBF1, GCNT4, GEMIN7, GKN1, GLI2, GLI3, GMDS, GNAQ, GNAS, GNG2, GOPC, GPC5, GPC6, GPM6A, GPR156, GRIA1, GRID1, GRIK2, GRIN2B, GRM7, GSC2, GSG1L, HAUS2, HBG2, HDAC9, HHAT, HHLA2, HIF3A, HIPK1, HMCN2, HPCA, HS3ST4, HSD11B1, IDH3A, IGSF21, IL17RC, IL17RE, IL21, INTS9, IQCJ-SCHIP1, IQSEC1, ISYNA1, ITGA1, ITPR1, JAGN1, KAZN, KCNC4, KCND3, KCNH1, KCNIP1, KCNIP4, KCNJ6, KCNMA1, KCNN3, KCNQ1, KCNQ2, KCNQ3, KCNS3, KCTD18, KDM7A, KIAA1671, KIF26B, KLF12, KLHL25, KLHL38, KPNA7, KRT24, KRT25, KSR2, KXD1, L3MBTL3, LDLRAD3, LDLRAD4, LEPROTL1, LGMN, LHFPL3, LHX1, LIFR, LIMCH1, LINGO2, LMAN1L, LPIN2, LRP1B, LRP8, LRRC57, LRRN2, LRRTM3, LSAMP, LUZP2, LYPD1, MACROD2, MAD1L1, MAGI1, MAGI2, MAML2, MANEA, MARK4, MCF2L2, MCTP1, MDGA2, MDM4, MEGF11, MEIS1, MEST, MFAP3, MGAT4C, MIPEP, MLPH, MMP16, MMP2, MRPS22, MSI2, MSR1, MTMR2, MYCT1, MYH15, MYO16, NAIF1, NALF1, NARS2, NAV2, NCALD, NCAM1, NCKAP5, NDST3, NEBL, NEDD4L, NEDD9, NEFM, NELL1, NEURL2, NFIA, NIPSNAP3A, NKAIN2, NLGN1, NLRP11, NMD3, NPAS3, NPSR1, NRG1, NRIP1, NRXN1, NRXN3, NTM, NWD2, OPCML, OR2H2, OR51B2, OR6N2, OR9A2, ORC3, OSBPL10, OSER1, OTOG, OTOR, PACRG, PALLD, PALM2AKAP2, PALMD, PAPPA, PAPSS1, PATJ, PAX5, PBX1, PCDH15, PCIF1, PCLO, PCSK2, PCSK5, PDE10A, PDE4D, PDZD2, PEX5L, PID1, PITX3, PLCB1, PLCB4, PLCL1, PLPP6, PLSCR5, PLXDC2, PLXNA2, POLD3, POMP, PON1, POU2AF1, PPP1R37, PRAMEF12, PRKAG2, PRKCE, PRKG1, PRKN, PRMT8, PRRT3, PRSS56, PSD3, PSMG1, PTGES2, PTGFR, PTPRD, PTPRM, PTPRN2, PTPRT, PUM1, PUS7, PXDNL, R3HDM2, RAD51B, RAPGEF5, RARS2, RBFOX1, RBFOX3, RBM15, RBMS3, RBMXL2, RBPJ, RFPL4AL1, RFTN1, RGS7, RGS8, RIN2, RIN3, RNASE9, RNF112, RNF213, RNF220, RNGTT, ROBO2, RPS6KA2, RSPO4, RTL10, RUNX1, RYK, RYR2, S100PBP, SASH1, SDK1, SEC16B, SEC31A, SEM1, SEMA3E, SEPSECS, SETBP1, SF3B5, SFI1, SFRP1, SGCG, SGCZ, SGK1, SH3BP4, SH3PXD2A, SHROOM3, SI, SLC1A1, SLC24A2, SLC25A1, SLC25A21, SLC25A25, SLC31A2, SLC35F1, SLC35F3, SLC35F4, SLC39A11, SLC6A18, SLC6A19, SLC6A20, SLC8A3, SLC9A9, SMARCA2, SMCO2, SMLR1, SMOC1, SMOC2, SMYD3, SNED1, SNRNP48, SNTG1, SNX30, SORBS2, SORCS1, SORCS2, SOX5, SPATA13, SPATA25, SPATA3, SPATA6L, SPATS2L, SPINK4, SPTA1, SPTSSB, SRGAP3, SSBP2, SSBP4, SSUH2, ST3GAL1, STAB2, STARD9, STAT4, STEAP1B, STEAP3, STK32B, STOX2, SUCO, SULT1C4, SUMF1, SVEP1, SYN3, SYNE1, SYNPR, SYT10, SYT9, TACR2, TBC1D22A, TBC1D5, TCERG1L, TECTB, TENM3, TENM4, TEX35, TFIP11, TGFBI, TGFBR2, TGFBRAP1, THSD4, THSD7A, THSD7B, TIAM2, TIGD1, TK2, TLN2, TM9SF3, TMEFF2, TMEM106B, TMEM131L, TMEM132D, TMEM178B, TMEM192, TMEM260, TMEM44, TMEM54, TMPO, TMTC1, TMTC2, TNR, TPO, TRANK1, TRIM5, TRPM3, TSLIG2, TSNARE1, TSPAN11, TSSK2, TTC7B, TTLL13, TUBGCP4, TUFT1, UBE2G2, UBE2U, UBTD1, UNC5C, UQCR10, UQCRFS1, USH2A, USP25, USP28, USP30, VAT1L, VAV3, VIT, VPS13A, VPS18, VTI1A, VWA8, WDR41, WFDC1, WIPI1, WSCD1, WWOX, XYLB, ZBTB20, ZBTB45, ZBTB7C, ZFAT, ZNF223, ZNF296, ZNF385B, ZNF385D, ZNF423, ZNF536, ZNF71, ZSWIM1
Column: tp201761x3.xls-tp201761x3-HGNC_symbol
Caption: Click here for additional data file

Paper: PMC5416702
